Paper: PMC6419098 (part 1 of 4)
Source: Rummagene, which extracts columns of genes from supplementary tables. Genes are given as human symbols even where the study used another organism, and not in the table's order.

Column: NIHMS1518957-supplement-3.xls-Reg_genes_TE_30min-Regulated_genes_upon_30_minutes_of_glutamine_deprivation; NIHMS1518957-supplement-3.xls-N_uORFS-Unnamed_1
Caption: enriched for genes involved in cytokine activity, inflammation, and angiogenesis (Figures 2B and 2C; **Table S2**)
Genes (33): DNAJC25-GNG10, DDX1, DDX23, FUS, NUCLEOLIN, PVR, SMU1, NUP93, PTP4A1, DDX3X, CDCA2, GNG10, SAT1, SRGN, FAR1, AZIN1, PPP1R15B, CENPN, ATF4, ACSL4, MRPL1, YTHDF2, GPR87, SUPT16H, IFRD1, EED, SUCLG1, MBTPS1, CCNB1, WSB1, EMC2, CDC27, PLRG1

Column: NIHMS1518957-supplement-3.xls-Reg_genes_TE_30min-Unnamed_3
Caption: enriched for genes involved in cytokine activity, inflammation, and angiogenesis (Figures 2B and 2C; **Table S2**)
Genes (217): RPS3A, RPS12, CSNK1G2, RAB13, S100A14, LMAN2, MRPS24, RPL23, RNF187, SYT8, RPS7, RPL5, PDZK1IP1, RGS10, RPS16, RPS5, CCNG1, GGCT, RPS6, NME1-NME2, BCL2L2-PABPN1, JTB, DPM3, RPL39, EIF4B, RPL37A, RPL10, RPL11, ALKBH5, LPGAT1, HMGA1, PPDPF, HNRNPA1, NAP1L1, TUBB3, RPS14, COMTD1, PES1, GUK1, C1RL, MRPL37, RPS2, RPL13, RPS9, RPLP0, CIRBP, EVA1B, RPL22, AHCY, EEF1A1, RPS15A, RBM3, FKBP10, SUMO2, RRBP1, RPL37, AK1, RPS8, TMEM123, CDC42EP1, EIF3H, IFI27L2, POLR1D, ISCU, RPL12, RPL36A-HNRNPH2, SSR4, OST4, RPL9, PGLS, PPP4R3A, GAPDH, GAS6, FURIN, MAF1, WSB2, PPP1CC, PCLAF, RPL34, RPS21, RPL6, DDX54, TPT1, ADIPOR1, CREG1, RPL31, SPNS1, RPS4X, HDGFL2, EEF1D, KRTCAP2, LPXN, MTA1, RPS13, SERINC2, RPS27, EEF2, RPLP2, RPL24, TMEM54, PRKAR2A, FAM234A, CDC34, EIF2D, RPL13A, NOP53, RPL21, TCF3, EIF4EBP1, COX8A, MKNK2, MZT2B, RPS11, SART1, RPL17, PCBP2, POLR3E, RPL36A, KDELR1, SNF8, RPL27A, TAF10, RPS19, RPS28, RPL4, RPL3, EIF4H, RPSA, EIF4EBP2, MTHFD2, RPL22L1, TLE5, STEAP3, ERG28, HAUS4, RPS29, ANP32B, RPL10A, RPS26, RPS20, ATP5MC2, APRT, RPL36, MFF, EIF2AK4, RACK1, NPM1, CEBPD, RHOG, ANAPC16, RPL35A, CRTAP, HNRNPDL, SLC10A3, CAMLG, RPL18A, RPL18, NME2, ERGIC1, CLPTM1, ERGIC3, CLPTM1L, TMEM115, OPTN, FXR1, RPL14, APH1A, RPL7A, RPS24, STK25, RPL26, PTPRA, RPS25, RPL8, RPS3, MAP2K2, UHMK1, LRRC8A, RPLP1, TIMM22, NENF, C19orf33, CSNK2A2, EMC7, RPL32, PTMA, TOP1, PABPC4, FAU, VIM, RPL7, UBA52, RPL28, PTMS, RPS27A, EIF1, MAPKAPK2, TEX264, EIF3F, SLC25A5, RPS6KA4, REEP4, UQCC2, RABGGTB, RPS23, EPHB4, ILF3, CCNI, PHLDA2, POMGNT1, CIZ1, RPL30, MRPL43, PABPC1, PEDS1, EEF1G, H2AZ2

Column: NIHMS1518957-supplement-3.xls-Reg_genes_TE_4hours-Regulated_mRNAs_following_4hours_of_glucose_glutamine_cysteine_cystine_BCAA_deprivation_or_Torin1_treatment
Caption: enriched for genes involved in cytokine activity, inflammation, and angiogenesis (Figures 2B and 2C; **Table S2**)
Genes (130): SIRT1, SFR1, WSB1, FLNB, TNFAIP2, KRT16, DLX2, EZR, VEGFA, NFX1, OGT, CXCL2, PTER, PTGS2, DDIT3, OTUD1, RIT1, H1-2, PRIMPOL, KDM4A, OFD1, AZIN1, ATF4, IFFO2, KRT6B, BAIAP2L1, NFKB1, TBX3, TXNIP, TUFT1, PRDM1, TNFAIP6, PUM3, SLC46A3, RFC1, STC2, PTP4A1, SERTAD1, CHI3L2, CCNB1IP1, ANKRD1, MIDN, CPNE8, NCAPG, FYRD1, ZBTB38, SERPINB2, NFKBIZ, FERMT2, LPIN1, WBP4, TSC22D3, H2AC6, TRMT10A, LDHAL6A, IVNS1ABP, MRGPRX3, SOX7, SNRNP48, CDC6, AZI2, SMOX, ICAM1, PPARD, CHAC1, JUNB, CXCL3, IFRD1, KRT34, DYNC1H1, SLC1A4, MSN, MAFF, TRIB3, IL1B, PPP1R15A, PLRG1, IER2, GLS, PDE4D, AFF1, RHOF, PNRC2, PTX3, TACC2, XBP1, CSRNP1, PPP1R3B, PMAIP1, IL24, KHDC4, SKIL, SLC7A1, KIF18A, SMG9, PER1, FRA10AC1, MMP3, LETM2, KLF4, KRT6A, FTH1, GTPBP10, NFKB2, OSER1, GTPBP2, SAT1, ZMYM5, CDKN1A, AARS1, SLC38A2, HRH1, RRBP1, PSTPIP2, LMO4, CBX4, ZNF644, RBMX, NUCLEOLIN, NUPR1, GFPT1, CCDC71L, SAMSN1, H2AC25, ABL2, RIMKLB, HR, PSPH, LIF, IL6

Column: NIHMS1518957-supplement-3.xls-Reg_genes_TE_4hours-Unnamed_4
Caption: enriched for genes involved in cytokine activity, inflammation, and angiogenesis (Figures 2B and 2C; **Table S2**)
Genes (1117): RPL23, EEF1B2, SARAF, CCDC71, EEF1A1, REEP3, RAD23A, RPN1, PIP4K2A, TMEM64, TMEM115, FLAD1, POMGNT1, SMNDC1, UBE2M, CMC1, MANF, EIF1AX, TOR3A, KRT85, TRUB2, EIF2AK4, RPS24, CRELD2, AGPAT3, CSTF2T, ATP5MF, IRF3, TIMCC, NPDC1, EMP1, SLC19A1, ZDHHC3, RPS15A, TGFBR2, SLC35F5, SNRPG, MLEC, TPGS2, NUP50, SUMO3, POMP, RPL12, AKT1, DEK, RPL17-C18orf32, DTYMK, BMAL2, SRGN, CNOT11, SLC5A6, SLC18B1, LYPLA1, IL1R1, WSB1, MZT1, GM2A, RPL32, MED11, GEMIN6, SSR3, NUCB2, PSMG2, ADGRL2, COX6A1, MZT2B, ERGIC3, NDUFB9, RPL24, SLC25A5, LRP12, RILPL1, H3-3B, NCLN, TMEM9, GTF3A, RPL17, ATP6V0B, PERP, HNRNPA1, STRN4, SLC25A15, CDC50A, NDUFB5, PRR11, TEX264, GMFB, MCFD2, RNPS1, RNF4, ENOPH1, GPR180, RPL13, CKAP4, GADD45GIP1, PPID, FKBP14, CYB5B, SRM, DYNLL2, PSAP, UBA5, TMED4, EIF3K, DTD1, RPL7, TIMM21, TRIP6, SPINT1, TM9SF2, CISD3, PPDPF, FIS1, NDUFS4, RPS10-NUDT3, RFT1, A4GALT, G6PC3, COMMD9, RBIS, TNPO2, UBE2R2, ATP5F1D, CLPTM1, EMP3, H2AX, TAF10, NUCKS1, TINF2, CDC42EP4, SEC11A, NEK7, HTRA1, IL33R, ZMYND19, ROCK2, SPCS1, TMSB10, EEF1D, LMAN2, COMT, CCDC127, RPS5, PIGN, SDF2, RPS14, RPS6KA4, RPL18A, RPL36A, CSNK2A2, GNA11, YBEY, CST3, UBE2S, CDKN3, ATP5F1E, KRAS, ECE2, C19orf33, MRPS2, NTMT1, DCTD, ERGIC1, TPP1, NDUFA1, MBD3, CLMP, SLC7A6, HNRNPD, TMSB4X, PIGF, HEXB, RNF167, SUMO2, LIPA, LRP5, CUL3, RNF26, DCXR, NDUFB3, NACA, RPL11, GUK1, AP1G1, EPN1, VIM, MINPP1, INTS13, PEA15, PIEZO1, DNAJC9, CDC25A, APMAP, LIMS1, RPS8, DHCR7, YTHDF1, TAF13, UBE2Q1, IGSF8, RABGGTB, NDUFB7, MT1B, KLC2, HSPA14, NT5DC2, PLXNA1, ADIPOR1, UXS1, SEC61G, RAB13, TMED7-TICAM2, ST14, EVI2B, TBL2, NPTN, ATP5PD, S100A6, CADM3, MMP14, RPL9, SLC25A1, S100A13, RGS16, QRFPR, CALM2, CLPTM1L, TMEM238, VMA22, PTPRF, MPRIP, GPSM2, POLR3K, PDZD8, PYURF, CD320, LRP11, XPO6, ABRACL, COX7C, PDLIM1, BCAP29, TGIF2-RAB5IF, HSPA8, ST3GAL4, TRIAP1, RPS9, ADRB2, PRKCSH, SLC22A5, ATP5MJ, EXOSC4, CRTAP, RPL10A, CTDNEP1, ETFB, APRT, PRSS21, CHORDC1, TMEM256, FXYD5, RABEPK, MFSD2A, RPL35, TMCO1, MRPL34, THOC7, ENTPD6, GABARAP, SCAP, TARBP2, LSM12, TYW2, CALM3, ANP32E, POLD2, RPS4X, MBNL1, SH3GLB1, EDEM3, HPCAL1, PRDX4, PTGES3, TSPAN13, TPM2, COA4, TSPAN6, YAE1, SLC35B1, IMPDH1, MXI1, IRAK1, RPL15, ADAM19, PLA2G12A, SEC11C, DNAJC25-GNG10, PAM, RPS20, BTBD2, SNRPD1, AKAP1, ILKAP, IER3IP1, SLX9, FEM1A, CHID1, EMC6, SEC61A1, IAH1, UBXN8, PGAP4, NUDT9, MPST, ELK4, DERL1, GAS6, PTPN11, CERS2, NDUFA5, RPS13, DAG1, CRIPT, RAP1A, RSL24D1, TNFRSF10A, SLC39A8, CEP20, PHC2, STT3A, EEF2, TMEM41A, SOAT1, NT5C3A, GINS2, MRPL20, RHEB, MFGE8, MRPL48, SDC1, MPC2, TCEAL9, NUMA1, CD24, MRPL33, SSR1, TMEM123, CPNE2, RPS21, RELT, FAHD1, DKK1, EMB, SSBP4, SCD5, PTMS, SLC16A1, ATP5MC2, CAV1, MRPS21, CSNK1G2, NBL1, TAF12, BLTP2, SPESP1, P4HB, RPL38, DNAJB12, AP3S1, PTGES2, SCOC, RPS28, CYB561A3, ATP6V0C, ZDHHC16, TMEM97, TMEM248, FURIN, FGFR3, CNIH1, ATP5MK, NMU, SRSF11, MFF, ANP32A, HACD2, CCDC124, EIF2S3, NEDD8, PDCD5, PFDN1, CYRIB, MIF, MUL1, RPL41, HDGF, SREBF2, RPL31, MANEAL, REEP5, BPNT2, OSBPL5, PCYOX1, NDUFB10, PABPC1, TOR1AIP2, ZDHHC12, CD63, NET1, MRPL41, BAG5, C11orf24, GRN, B2M, MYBL2, RNF187, ERI1, SPINT2, NCS1, MRPS33, DOLK, CHP1, SKP2, DNAJC3, MAPKAP1, PTGES, TXN, RPL27, SDF4, EMC10, UBE2I, PTPRA, TMEM109, PPP1CC, ENY2, METRNL, ADAM15, H2AZ2, TIMM9, PHTF2, TWIST2, CANT1, LSM3, CDCA4, RACK1, BAG2, LGALS1, CSRP2, FADS3, DPP7, CTSA, JPT1, PGRMC1, RPN2, CTSD, ICMT, TM2D2, MOB1A, MBOAT7, EVI2A, IL18, NECTIN1, LPGAT1, C8orf76, HLA-B, DDOST, PTMA, LAGE3, POFUT4, DNAJC5, NUS1, CHCHD3, LDOC1, CBX5, BRK1, MICOS10-NBL1, CALR, UFC1, SNRPB, HYAL2, SIGMAR1, M6PR, PEDS1-UBE2V1, LTB4R2, CDK2AP1, S100A2, UBXN6, POLR2L, GNG12, ENTR1, C5orf15, CHCHD2, TMED7, ERLEC1, MSLN, RPS3A, MRPL37, GGH, TXNDC5, AK1, FMC1-LUC7L2, LRRC8A, GINS3, SLC20A2, GRB2, TIMM22, ELOVL5, PHPT1, HIF1AN, COX17, LNPK, H2BC9, RINT1, SYPL1, SFT2D2, RPL35A, CD81, BCR, APLP2, NEDD8-MDP1, SLC9B2, MGAT1, CTSH, SS18L2, EIF3L, CHPT1, COX7A2L, ELOVL1, COTL1, RPL21, RAB12, CD276, CORO7-PAM16, RAB11B, STARD3NL, RPL36, HINT1, ADISSP, CTBP2, RPL27A, RBM25, EOGT, IFT25, MRPL17, RAB27A, GNB1, KHDC4, TRAPPC2L, LTAP1, DRAM2, IFI30, VTI1B, EXOC5, MIX23, MAP2K2, RTRAF, SLC52A2, COX11, LSR, CLNS1A, SIL1, SPC25, UQCC2, RBM17, SGTA, CHCHD10, AKT2, RPL36A-HNRNPH2, TM4SF1, IDI1, SNX3, MMGT1, SCAMP2, RPS15, CD59, SYNGR2, GMDS, MANBAL, SEMA3F, TMED3, CNOT9, ABCB10, GNB2, TMBIM1, PPP2R2C, EID1, CTBS, STARD3, IGFBP7, EPCAM, ID2, PPIB, BLMH, KRT86, MRPL51, LGALS3BP, RPS27, ATP6V1C1, RPS6, YIF1A, CLTA, SLC10A3, SDF2L1, ADORA2B, POLR3G, XTBD1, PHF19, ISCU, CHUK, CIZ1, MRPL11, MRPL53, EI24, RNF145, AIG1, TSPAN9, GNG10, S100A14, NCAPH2, GOLT1B, FUNDC2, ITGB1BP1, JTB, UBE2G1, SLC2A1, TMEM179B, LRPAP1, GOLGA7, NDUFB8, ATP6V1G1, ADCY3, DNAJB11, SLC16A3, FKBP9, POLR2I, RPL8, CCNG1, DDRGK1, EMC1, WNK1, NPC2, EFNA4, SNRPE, ENDOG, HMGN3, FOXK2, YIPF2, LAMTOR2, FAU, LYPD3, LDLR, RPSA, SHARPIN, HOMER3, TIMM8B, SLC30A7, RPUSD1, DNAJC2, LSM4, TMEM245, CCDC107, GALNT18, UBE3C, PROCR, MESD, ALKBH5, CCNE1, SLC43A3, IKBIP, COMTD1, TXNDC15, SAMD4B, CDR2L, RPS3, DNAJC19, GEMIN7, ARHGEF39, RPL5, RPLP1, RPL13A, CSDE1, TRIM7, UBA52, UBE2E3, LRP10, CBX1, SAMD1, CARHSP1, TIMM13, RFXANK, MT1E, CLEC2B, AFG3L2, CMPK1, S100A10, ARPP19, NENF, MRPL23, TXNDC17, LLPH, PI4KB, MRPL55, PINK1, WSB2, PODXL2, SNRPD2, AP1S3, EXOSC9, RPL28, ATP2A2, CCDC85B, PSMB10, NPM1, CANX, TSPAN4, MTPN, TMEM101, UBE2J1, LMAN1, ITGB5, FGFBP1, TOMM7, UNC93B1, SF3B5, DR1, RALA, SPNS1, CENPB, PCLAF, CCNC, NFE2L1, SLC41A3, SELENOI, KGD4, TMEM165, FAM20C, CCDC50, ZNF428, MGAT4B, RGS10, KTN1, AKR7A2, MTDH, MT2A, COX6B1, RPS25, NME2, FBLN1, NETO2, DESI1, FADS1, ZNHIT1, TCF3, EFEMP1, CITED2, PGP, RCN2, PON2, EIF4EBP2, FAM20B, FAM91A1, COA7, RNASEH2C, MSMO1, TCEAL4, SEC61B, EFCAB14, DCTN3, KLHL5, WDR45B, TSKU, C1GALT1, RPS27A, MRPL42, PIK3R2, GPC1, TMED5, RPL18, TNFRSF6B, ATOX1, ANKRD10, P3H4, TMEM167A, TOR1A, TBCA, CTSZ, RPS19, TMED1, CISD2, RAB21, RPL22L1, CCND3, RPL30, FAM120A, FAABTP, ARL2BP, TTC13, RABL6, ELOC, NACC1, PFDN5, ALG9, PAFAH1B3, ATP5MC3, CYB561D2, EIF3J, TMEM54, RWDD1, SLC35D1, GATAD2A, NAA38, RPL37A, EXOSC2, PPP1R14B, NSA2, BDKRB1, RAB34, PRXL2A, CD164, CD44, B4GALT4, UBE2V1, EEF1G, EXO1, MZT2A, RAB3D, VMA21, SPINDOC, CAMTA1, HM13, TPRKB, APP, TNFRSF10D, TSR3, SLC44A1, SNAP29, MEST, LAMP1, KLF13, GALNT10, PSEN2, FDX1, MPHOSPH6, RPS12, TFPI, RPS23, RALBP1, BSG, RAB4A, TIMP3, RMND5A, RPL36AL, HEBP2, RABAC1, RPL26, SET, ERO1A, CLPP, TMEM18, PDIA4, PPP3R1, UQCRB, SLC25A22, NDUFAF2, RPLP2, ERGIC2, TM2D3, VMA12, SAR1B, PUDP, GALNT1, LMF2, BST2, SRP14, GLRX5, PKP3, PIP4K2B, ZNF706, MKNK2, SLC20A1, SNF8, THBD, ZNF395, MEMO1, TLE5, TMEM205, CSTF3, AIDA, MRPL52, RCAN3, CD151, RPL10, TMEM230, EBP, C19orf53, TFDP1, TOMM20, RETREG2, PRELID1, SLC9D1, MRPS26, S100A4, CHPF2, RAB5B, CDIPT, AMFR, KDELR1, PFN1, FXN, RPS2, SERINC2, ATP13A3, DDHD2, MYDGF, PAQR4, TOMM6, STRAP, FAM174C, KIAA2013, AVL9, LY6E, SPG21, ANP32B, RPS7, RWDD4, RNF121, PAGR1, UBE2D2, SERPINH1, RPS10, ADI1, UBAC2, DNAJC10, DUSP7, BIN1, COPS2, PIGT, UHMK1, B4GALT5, ANTXR1, LAPTM4B, SSR2, CKS2, CYB561, CCNI, MAF1, HSPA5, RNF141, TRAPPC3, BCL2L12, CHMP4B, PCBP2, BNIP3L, DBI, NF2, DPY30, CBFB, GNAS, PDAP1, LTBR, RBM26, SLC25A39, DOHH, EPHB4, AK4, GLMN, DESI2, ESRRA, TAX1BP3, SLC61A1, BMPR1A, NAA50, TACSTD2, SLC39A1, PLOD1, HYOU1, NDFIP1, ANAPC11, LTA4H, SLC25A11, MALT1, AK3, KDELR2, RAC2, RPL22, ARPC4, RPS29, RPL23A, TMA7, CLSTN1, SUGT1, RXYLT1, VPS4A, HTATSF1, METTL5, TMX1, PALM2AKAP2, AGTRAP, RPS11, SURF4, SLC7A5, NCBP2, EIF2D, DSTN, BCAP31, UBE2T, PPT1, LY6K, GRK2, FSTL1, SCAMP4, KIF1C, SNRPF, RPL39, TUBGCP3, RPL7A, NIPA2, CDK4, TMEM50A, PTK7, RPL29, COA6, AGO2, TRMT112, SHISA5, BOD1, UBIAD1, NOP10, SLC35B2, TMEM168, TMED9, ITPRID2, HMGA1, ANAPC15, ARL6IP1, PCNP, MFAP3, ARF6, SLC35A2, SLC75A1, PAPOLA, CDC42SE1, EMP2, PPIC, HMGN1, BCKDK, RPL37, PTDSS2, POLE4, PDIA6, RANBP1, ALG5, IGFBP6, NUDT15, RER1, PTRH2, TSR2, TMEM183A, CREG1, HSBP1, RPL14, PGAM5, CETN2, RPL3, SORBS3, GTF2A2, PMVK, BNIP3, ARL6IP6, TUBB3, CFAP298, NAP1L1, TMEM38B, PITHD1, ATG3, RAB10, TMX2, GPAA1, CNOT7, GCSH, TPT1, NRAS, CSTB, ZHX1, SFRP1, RPS16, SCLY, RPLP0, COX5A, PANK3, LUC7L3, RPL6, STMP1, H3-3A, GTF3C6, PYCR3, RPS26, MPG, TOLLIP, RPL34, MCUB, MRPL12, ZDHHC20, CSNK1E, MBOAT2, AIP, SH3BGRL3, FKBP8, TIMM10, HDGFL3, MRPS15, CLTB, BICD2, MAZ, ST6GALNAC4, RAP2A, LTBP3

Column: NIHMS1518957-supplement-3.xls-Reg_genes_TE_4hours-Unnamed_6
Caption: enriched for genes involved in cytokine activity, inflammation, and angiogenesis (Figures 2B and 2C; **Table S2**)
Genes (1903): IFT25, PFDN1, PPA1, RPS11, EFHD2, FUBP1, TMED1, BIK, EIF2S2, MICOS13, NDUFB10, TIMCC, CHID1, CSNK1A1, PDXK, ERGIC3, STAT3, KRT18, ADIPOR1, STMN1, CASP3, MED24, MRPS15, TRAM1, AKR1B1, HNRNPA1, ATG4B, WWC1, TMOD3, PLSCR1, PDIA5, SHC1, HDAC2, SYPL1, VKORC1, BZW2, TPM1, CLTB, LARP1, MZT2B, RCOR1, PRMT5, PRRC1, FIS1, NAA50, CNBP, KHSRP, TRIP6, GPAA1, DNAJC3, DCTN2, TEX2, EFR3A, YBX1, CDC42SE1, BNIP2, RPS15A, STK17A, RPL28, RPL13A, TMEM14C, CAMTA1, PTTG1IP, MMP14, SEC61A1, RNF145, ASAP2, BAG3, STAU1, RGS10, ID1, WDR36, MFGE8, PPME1, CD46, IER5, RAC2, DUSP23, U2AF1, MRPL11, COA6, TFE3, C1R, CACYBP, OSMR, TIMM50, H2BC5, PKM, ALDH9A1, CHSY1, RTN4, NUDT9, ETS2, DAG1, TGFBI, GZMB, EID1, USP14, TMCO1, RPL36AL, POLR2E, RAD23B, SH2D2A, ENAH, SNX3, SEC61G, U2AF2, PNO1, CAP1, CASP4, IFI27L2, HACD1, TMED7-TICAM2, UPF1, SLC1A5, RAB5IF, MTA2, IL32, RANBP3, CD81, TRMT11, GDI2, RBIS, SMAD5, ITPA, WARS1, RHOA, DUT, SRP19, ATP6V1A, GAS6, MRPS18C, PPP2CA, PYM1, MAPK1, AKIRIN1, MIF, SERINC2, FAM32A, PSMB4, GPRC5A, LMNA, PSMG2, HUS1, CORO1C, PTBP3, TPI1, PTBP1, LYPLA2, APMAP, UCK2, ANPEP, DAZAP1, CALU, ZNF706, TRAPPC1, DGAT2, MTCH2, RPLP1, TTC1, EMC4, COX5B, DERA, PRCP, CLNS1A, LRRC59, GNB2, EIF3I, ESD, GAPDH, TECR, BFAR, RPS24, GNA15, VAMP8, ETF1, LOXL2, SLC39A4, COPA, MTCH1, GORASP2, DNAJC8, PSMC3, PIP4K2C, H2AC6, HNRNPC, PGAM1, FDPS, MAP2K2, C11orf58, AFG3L2, UBE2C, SAA2-SAA4, METTL26, RAB10, LMAN1, GM2A, EIF5A, C19orf53, MORF4L1, ATP5MF-PTCD1, SCD, NT5E, PPP6C, ATP6V0C, CYB5R3, NUCB1, SSR3, HSP90AB1, TAGLN2, RNF130, CXCL3, SLC9A1, TRMT112, FASTKD4, RPL32, PPP4C, PRELID1, ASS1, PTOV1, LLPH, CNST, PDCD2, HNRNPDL, ERH, S100A10, PIEZO1, SYMPK, DNAJC10, SQLE, GTF3C2, PCYOX1, PGM3, SEH1L, CHP1, SUB1, YWHAG, NAMPT, ZMPSTE24, IPO9, XPO1, BCKDK, OSTM1, EHD4, LUC7L2, RBBP4, SRSF6, PRDX1, RGS2, UQCRFS1, CDC42, LTBR, SCAND1, ATP13A3, NDUFB7, BTBD10, SCARB1, TUBA1B, EDF1, GNPDA1, AP1B1, BCL3, TAX1BP3, FKBP9, EMC1, GPX8, SERPINB4, BRK1, SCYL1, CNOT11, ARL14EP, TUBGCP2, CNOT9, NAXE, CDC123, TNFAIP1, EIF3D, RABAC1, ACOT7, HADH, MDFI, SAAL1, CALD1, TUBA1C, GEMIN4, H3-3B, AGFG1, RPL18, YARS1, SNCG, CLINT1, NIBAN2, CCND1, PSMD9, GNG5, TFB2M, SUGT1, EIF3H, CREG1, RAB18, CTSD, PFN1, FAR1, CYC1, PDCD6IP, BTF3, SEC31A, UBE2D2, MPC2, EIF6, HNRNPH1, ANXA11, YME1L1, SLC75A1, CUL4A, TXN, SF3B4, KLF5, SPCS1, KPNB1, RPL37, WDR6, TIMM17A, NDUFA7, DUSP1, CLPTM1, CD47, ATP5MJ, GRINA, FAM174C, H3-3A, FUCA2, SERBP1, PRKAG1, MTPN, MBTPS2, AACS, AGPAT5, COX7A2, PDHB, CTSZ, FTL, AK4, ST13, HMGN1, RPL17-C18orf32, CCL20, RPL30, GUSB, SURF1, FBXO28, TRAPPC6B, ANKRD52, PELO, PRXL2C, ACOT13, PTGES3, CYCS, TNFRSF10D, HDGF, MAT2B, UQCRH, FDX2, SCAP, ENOPH1, UCHL3, UBXN1, HIF1A, NDUFB4, ARFGAP3, COX7B, RNF181, SEC11C, PSMD7, TMEM141, MRPS26, EPGN, RRM2, AATF, FTSJ1, GNB1, ODC1, EIF5, LAMC2, ATXN10, KRT14, SRPRB, SKP1, NAT10, CD82, SLC25A46, TFRC, LAMP1, ECHDC1, NAA20, NNT, ADISSP, EIF3A, LAMTOR2, MRPL27, SLC25A4, HSPA8, IMPDH1, SNRPF, PPP4R3A, HSPBP1, SLC39A1, ATAD2, CKAP4, S100A2, MTX1, TSR3, SLC25A1, SEC24A, DPM3, LDHB, PCBP2, RAB34, MFN2, KTN1, DUSP3, ESYT1, RTRAF, NMI, EIF4E, CYP51A1, NFYB, TOR3A, ZFAND3, OCIAD2, ATP5IF1, SSR2, PPP1R14B, ALDH1B1, NIP7, ATOX1, MAPKAP1, TMSB4X, IMPA1, MARK2, TP53RK, DBNL, SRA1, ANXA2, CSNK2A2, RPL23, SRP72, APLP2, KRT6A, FIBP, PFDN2, RABGGTA, PMF1, ACTR10, RNASEH1, RPL7A, VEGFA, UFM1, MRPL42, DDX3X, RAB5B, UBL4A, NARS1, FUNDC2, ATP5ME, OCIAD1, SLC35C1, MRPL24, MFF, POLR3C, PTMS, SERPINH1, RBM42, NUDT21, TSNAX, TSEN34, GSTO2, NUDT19, CMPK1, DPY30, SLPI, ZNF511, CNOT12, RPS19, NDUFA13, PSMA7, CCT7, HNRNPD, DNAJC1, NDRG1, HNRNPUL1, TMEM50A, RNH1, UBE2Q1, FBLN1, SOD1, TMEM205, UBE2V1, COTL1, UBL7, ELF1, SNRPB2, CYB5B, POLR2I, SRRM2, ARF4, POLR2L, SYAP1, EIF1AX, HAX1, WTAP, CD164, SF1, SREBF1, EIF2B5, STUB1, VAMP3, KARS1, PRRC2C, PSMA4, LGALS3BP, POMP, PDAP1, FMC1-LUC7L2, RBM3, QRICH1, DYNLRB1, PSME2, MCCC2, ATP1B3, ELP1, METAP2, DPP9, SAMD4B, PAM, CHCHD4, BCAR1, SSRP1, SIVA1, DHRS7, PEDS1-UBE2V1, HMGCS1, HSPD1, MRPS7, RPS28, NCSTN, MPG, IGFBP7, ANP32B, MRPS22, FEM1A, PRNP, UQCRC2, NUDC, SSR1, RPS7, SDF4, TPM4, ANXA7, S100A13, PSMD6, LRRC47, ATP6V1F, TAF13, UQCRQ, TINF2, FLII, IGFBP6, PALLD, CALM3, PPP3R1, ETHE1, RPSA, PRPF19, STX6, ANP32E, SACK1A, ZNF395, ELOVL6, COXFA4, RPL8, SLC33A1, RPIA, SERPINA3, EPHX1, SPCS2, GMNN, VAPA, RBX1, LAPTM4A, PSMB6, NPEPPS, MRPL52, PFKP, PMF1-BGLAP, F3, GATAD2A, TM9SF3, MRPL23, KRT81, PSMB1, TDRP, HACD3, POLDIP2, NDUFA11, HPRT1, COPB2, HCCS, KRTCAP2, UBE2S, RPL22, GFM1, CANX, ALDOA, DERL1, PRDX6, SUMO2, ECE2, CTPS1, MAP3K20, TMED7, NCEH1, PDCD10, YTHDF1, FLOT2, EIF4B, SLC22A5, XPR1, ATP5F1A, CFH, ARHGEF1, SERPINB3, HNRNPA2B1, COMMD4, SMYD2, PLAUR, RAD23A, ZC3H12A, ADAM10, PROSER2, RAB8A, UNC50, NASP, RAN, LIMA1, UBC, SEC24C, ARFIP2, FPGS, CSNK1D, ANXA3, HLA-A, SLC25A24, RPS27L, MIEN1, EIF3M, TUFM, EIF4G2, RNF14, GGCX, LACTB2, MRTO4, NCOA4, EEF2, GSTP1, WDR83OS, SF3B6, SEC61B, GOLGA5, SNRPD1, TMED3, MAPK1IP1L, ORMDL1, RPRD1A, TM9SF2, UBL5, ARL6IP4, HDLBP, PSMB5, DNAJA1, TRIM47, UBLCP1, ATP5F1C, MAP4, MT1E, TP53I3, ARPC5, SPTSSA, SH3GL1, JPT1, PPIC, BPNT1, TGFA, NDUFV1, HMOX2, NDUFB3, LDLR, WAC, CCDC124, MAPRE1, PSMD8, PDCD5, LGMN, SRRD, P4HA1, HPS6, ANXA5, SAFB, EIF3K, BICD2, RGS19, PREP, MOB1A, DDX39A, HNRNPL, TXNL4A, ATP5MC1, RPS27A, LPCAT3, PCNA, AGRN, NDUFV2, MLF2, GSDMD, TKT, KATNB1, IL1RAP, UBE2K, IARS2, TPT1, CCDC71, HNRNPR, HERPUD1, LAMP2, DDX42, KRT5, HINT1, MTHFD2, DNM2, RAP1B, AP1S1, SPRYD7, ANGPTL4, TAF1D, CDV3, RPL7, MRPL17, NNMT, ARL6IP1, CBFB, CALM2, BEX3, TMEM59, PPP3CA, H2BC9, TRA2B, CTTN, PTK7, PGM1, RIC8A, XPOT, MYL6, HNRNPAB, SNRPA, SBNO2, PITPNB, DDX47, ZPR1, PAX3, HSF1, ACTR3, ISOC2, BSG, CD68, CAVIN3, PSMD11, PKP3, AHSA1, PYCR2, MRPS34, PFDN5, UGCG, ENO1, SRC, RPL14, TXNDC17, RABGGTB, COPS8, PPP1CC, OAZ1, PDIA6, SFN, CEBPB, PTGS2, NDUFA9, SLC26A2, SAA1, ATP5MC2, SLC3A2, KDELR2, EPHA2, FASTKD2, CTNNB1, LTA4H, SFPQ, ATP5MF, ALDH7A1, UBA52, PLOD1, RPS27, DNAAF5, SURF4, DYNLT1, ETFA, KIF1B, TIMMDC1, RAB11B, RBM17, RPS14, PXN, UBA3, GALNT2, CXCL1, HYOU1, GSTO1, NDUFA1, GRPEL1, PA2G4, CUL1, PLGRKT, CERS2, ESR1, TUBB3, HSPE1-MOB4, ELOVL5, PRDX2, SRSF5, RRAGA, PSMB10, CCT3, RPL13, SNRPE, MAGED1, COPS3, COX7A2L, BCAP31, RPS9, PPIA, TPM2, ARPC3, CCNI, TPBG, WDR74, RAB1B, RBM8A, CCT8, BMAL2, KCNN4, PPT1, RRP36, KRT7, RAB1A, SLC7A5, VSNL1, MLST8, HSPE1, NDUFS7, MRPL33, ARPC4-TTLL3, DTD1, SERPINA1, SLC39A8, ENY2, MMADHC, HARS1, RPS10-NUDT3, DDX5, MRPL14, RPL5, VTA1, SCAMP4, RPS6, UFC1, PSMA2, SRSF11, CNPY2, NELFCD, NEK6, USP7, NAPA, GABARAP, MYO1B, YIPF3, ATP5F1E, BANF1, WDR5, MFSD2A, MAD2L2, FAM162A, PTPN1, UAP1, FSCN1, RPL39, RPS20, PFKFB3, ERO1A, IPO7, COX6B1, KPNA4, PSMD12, EXOC7, MRPS33, PRPF8, ATP5F1D, CHCHD2, ABCD3, NAA10, PGRMC1, GNAI3, PSMB2, RPS13, AMOTL1, FAF2, ACTB, DHCR24, CS, SNRPB, LARP4B, HEXB, UTP3, RPL26L1, RDH11, PSMC5, UXT, EEF1B2, ATP5PB, PSMB7, CORO7-PAM16, RPL4, PCNP, UBXN4, NBN, SDF2L1, DGUOK, JKAMP, CFL1, YBX3, MRPL32, NPTN, RPL10, ARPC4, EIF2A, CSF3, WSB1, IDI1, ERP44, RAP1GDS1, TMEM214, REEP3, PARK7, RFC4, TAF15, PPA2, ITM2B, TOMM22, CHMP4B, RAP1A, EHD2, MRPL9, PPAN, PSMA1, SYVN1, EIF4EBP2, LMF2, ANKLE2, TBCA, HIGD1A, TCEAL9, ATP5MG, PPIB, PALM2AKAP2, MT2A, DNPEP, APEX1, TUBA4A, TGM2, S100A16, CDC42EP1, SERTAD1, EBNA1BP2, CCNB1, SF3A1, GADD45GIP1, PMVK, HEATR1, RNF126, CD59, EIF4A3, PSMD10, SLCO1A2, RPL10A, PRKCSH, CD151, ACIN1, AMFR, DNTTIP2, FH, TXNL1, NUTF2, TALDO1, IPO5, EIF3F, NUP37, TWF1, CALM1, PPP4R2, PNP, ARV1, SACK1H, PHLDA1, NOL7, CAPN1, MATR3, FLNA, TOMM20, PLEKHJ1, RCN2, TRAP1, RPL35, MBNL1, FKBP10, CCDC25, TNFRSF10B, CSTF2T, TMEM258, TOMM40, EBPL, ATP6V0D1, EFEMP1, PDLIM1, PRKACA, NACA, PNPLA4, SH3BGRL, ARHGDIA, NDUFAB1, PAIP2, S100A8, CTSB, LITAF, CUL2, PSMD4, RUVBL2, TBK1, ERGIC1, NCKAP1, RANBP1, ATP6V1G1, ACOT9, NIFK, LAMTOR5, UBAP1, ADSS2, ADK, OSTF1, RAB13, CYRIB, TPM3, MTMR1, LSM7, RCC1, DKC1, PRDX4, NSD2, UQCR10, EFNA1, GUK1, GMPPB, CD44, CAPZA1, ALG3, POFUT1, TIMM13, S100A11, AFF4, SIL1, ABRACL, CKS2, EIF2S1, AP2S1, TMBIM6, VDAC2, RPN2, LMNB2, PERP, DDX21, IKBIP, SNAI2, TMEM165, RPL36A, TRAPPC2L, RALB, NME1, OST4, ITGB6, SRSF3, KDELR1, SLC25A11, SMYD5, POLE3, HSPB1, HNRNPH3, NDUFS6, NDUFS1, HSPA5, H2AZ2, HSBP1, TMEM9, DCAF8, AP1G2, GPX1, CTSL, TMA7, STING1, TLCD3A, CBR1, DARS1, ATAD1, RHOC, SF3B3, OLA1, DAZAP2, PHPT1, MYO1C, ADM, SPPL2A, PHB1, UBE3C, ATP6V1C1, ADSL, PSMC6, EBP, SNU13, CTBP2, TCF25, AAMP, FYTTD1, ZBTB1, SDF2, SSR4, RMDN1, UBE2J1, RPL15, GLRX2, ACSL4, TIMELESS, NAP1L1, CBX3, SSBP1, TOMM6, C1D, NUDCD3, SEC13, KIAA2013, TRAPPC3, PABPC1, SERPINB1, BAZ1B, TSPAN4, SPCS3, MDH2, BHLHE40, ATP6V0B, BAG2, ARF3, SUPT4H1, PDIA3, EIF2S3, PGAM5, DBI, VPS28, PPM1G, CAV2, NQO1, MDH1, SRPRA, IFITM3, RPL26, SAR1A, ANAPC11, PDPN, CHMP1A, TMED10, FARSA, TOR1AIP2, LETM1, PPP1CB, ATP5MK, CLPP, CDC37, NSFL1C, RPS29, TM9SF4, PSME3, ENSA, VDAC3, PRKAR1A, FUS, TMSB10, CAST, CIAO2B, LY6E, TRIM28, GRN, CAPN2, MRPL36, BNIP3, CARM1, KIF5B, ME2, ITGB4, RPL37A, PPP2R1A, MRFAP1, IL13RA2, S100P, CPD, AKIP1, ACADVL, SLC25A5, CDCA5, HYPK, YWHAB, SNAPIN, ADRM1, CHMP2A, TRIP12, P4HB, DHX36, NHP2, ALG5, POLD2, RNASEK, ASPH, EEF1A1, COPS6, PI3, RAB5C, PABPN1, TGIF2-RAB5IF, DYNC1I2, MYL12B, GDI1, HMGB1, SLC30A7, PTK2, SNRNP70, POLR2H, IER3IP1, SFRP1, MYDGF, SLC52A2, JMJD6, NMD3, UQCRB, PAICS, MKNK2, LSM12, PROCR, SAE1, EMP3, RNF187, CD63, SERF2, IFITM2, RPS15, MRPL13, MAP2K1, PPP4R1, HNRNPF, BUB3, MYL12A, ZYX, BZW1, TSPO, CAPRIN1, RPL9, ANP32A, GRAMD1A, SRSF9, NDFIP1, ARF6, MICOS10, RALY, PHLDA2, COX8A, LRPAP1, DIAPH1, TMX1, RBPJ, CRELD2, CSNK1E, DCTPP1, ZNHIT1, TSPYL1, CPSF6, SEC23A, NEDD8, MEAK7, RPL36, CAPNS1, RPL12, TOMM5, ABCC1, BET1, NDUFB2, NPM1, UBE2D3, NUFIP2, SH3GLB1, MRPL41, RPL35A, GLO1, SUMO3, NOP16, TPD52, CAPG, KRT8, USO1, COX6A1, OTUB1, RAB27A, TMED9, ATP5F1B, GCSH, CLTC, CHCHD3, MRPS10, PPID, ORMDL2, RRP15, RAB11A, HDAC3, NDFIP2, MOGS, HIGD2A, MACROH2A1, VDAC1, GIPC1, MRPL37, IL18, PFDN4, SH3BGRL3, GHITM, SNRPG, COX6C, DNER, NUCKS1, NAP1L4, VCL, ACTG1, PUM1, NME1-NME2, B2M, YWHAQ, PON2, ARPC1B, NDUFS3, TSR1, SFXN1, GFUS, NDUFA3, H2BC12, CAMSAP2, CCNH, MRPL3, SON, SRP9, AP2M1, TK1, DNAJB11, PITPNA, RNPEP, SLC2A1, AURKAIP1, PLOD3, TNS4, DCTD, CHURC1, CHCHD1, RPS26, DDIT4, NUP98, CSDE1, APRT, NUP58, PPP1R7, KIFC3, ACTR2, PRDX5, RPL21, CSTB, DNAJB1, SAA2, FGFBP1, PAM16, IER2, PSMA6, POLR3G, DCTN3, UBAP2L, MANF, SUMF2, RPL3, PYGB, ASB6, LRG1, B3GNT2, MPDU1, FARSB, STRAP, OSTC, SRSF7, NDUFB9, NOP10, CASP7, COPZ1, RPLP0, POFUT4, CSRP2, EIF4A1, FKBP4, RPS25, YRDC, SERPINB6, HSPH1, AP3D1, CD320, FDFT1, NDUFA2, RPL23A, VPS4A, ARF1, H2AX, SNX5, GRHPR, YWHAE, TXNDC5, SETD3, MAP4K4, HM13, EGLN1, RPL31, TRAPPC4, ESRP2, KRT17, AHCY, GNAI2, COX5A, PBDC1, PSMD3, CCDC107, CCT4, RXYLT1, SEC23IP, UBQLN1, RAB2A, SRSF2, YWHAZ, SKIC3, CDC20, RPL17, ALKBH5, RPS8, STOML2, DIABLO, ALDH16A1, LAPTM4B, RPL18A, GABPB1, CNIH1, RPL41, CCT6A, CNIH4, SLC35F2, AIG1, IL1B, RNF114, ANAPC5, PSMC1, DEK, NAE1, AP2B1, TMEM123, TUBB6, USP22, ESRP1, RPL27, TNIP1, FBL, THUMPD3, LGALS1, TGOLN2, DUSP14, NEDD8-MDP1, FSTL1, RCN1, PPP1R15B, HMGA1, NICOL1, PPP2CB, MARVELD1, SELENOT, C19orf33, UBE2L3, PTTG1, HYI, ATP2A2, SSNA1, GMPS, PPP1R13L, CADM3, NDUFC2-KCTD14, BUD31, PHB2, IL1A, IARS1, CD14, RPL27A, NENF, IMP4, APH1A, BST2, SAR1B, AP2A1, PGP, CSRP1, RPL36A-HNRNPH2, RPS5, HTRA1, TOMM7, RPL22L1, TXNDC9, SPARC, HSPA4, UCHL5, AK2, PRDX3, DYNLL1, SCAMP2, DNAJA3, DDX17, TNFRSF6B, QSOX1, IL13RA1, CARHSP1, HNRNPA0, NAA38, PHAX, REEP5, PDCD6, MSLN, TBCB, UBE2M, TAF5L, DSTN, MPLKIP, PPP2R5C, ATP5MC3, FKBP8, GYS1, COX7C, YIPF6, PTRH2, ZNF207, MRPL12, TIMP1, SAP18, RPS3A, RPL38, NDUFA6, NDUFB1, AUP1, MICALL1, STK24, NDUFS8, EEF1D, WDR82, LASP1, S100A6, EEF1G, ELAVL1, PDLIM7, RB1, LRR1, C3, GLS, GTF2A2, RPS12, MAP3K7, HTATIP2, UQCR11, MTDH, CNN2, CDK2, FADS1, SLC39A10, LDHA, CFDP1, PDS5A, CAB39, COX4I1, PUDP, IMPDH2, SAP30BP, SMS, CISD1, MLEC, KPNA2, RPL6, ALG2, GLRX, RPS2, SFR1, KNSTRN, NOSIP, PNPT1, CCT5, IBTK, DNAJB6, SLC25A32, RCC2, MRPL18, SGTA, STMN3, RRM2B, SRI, ARPC2, PSAP, SRPX, GNAS, GFER, CIB1, PRMT1, MPHOSPH6, SCO2, CPNE1, RAB38, MGST2, ACTR1A, S100A9, INTS15, JTB, PLP2, EDEM2, SRP14, CAPZB, SLC30A9, KRT86, SELENON, MORF4L2, CAND1, NT5DC2, G3BP2, CDK4, SHISA5, COMMD3-BMI1, PSMA5, ACAT1, LONP1, LAMTOR4, MOK, DGKA, PSMG1, TLE5, MTX2, MGST1, TMEM167A, SLBP, UBXN2A, NFKBIA, CDCA4, UBA2, CSTA, DNPH1, GGH, RPS4X, TYW2, TMED5, OS9, FAU, GCLM, ARPP19, SRSF1, FKBP5, UROD, YAP1, RPL29, BUD23, YWHAH, SEC63, CLTA, GUF1, CCDC47, NDUFS5, PDIA4, TCEAL4, LMAN2, UQCC2, HDAC1, CASP8, CHTOP, ATP5PD, PRCC, HNRNPK, HPCAL1, IWS1, UBB, DSG2, C1QBP, M6PR, RPS21, RNF4, KIF20A, EIF2D, CST3, COPS9, CTSH, PNN, HNRNPM, DDOST, ELOVL1, URGCP-MRPS24, TIMM23, PPP1CA, PCMT1, JUN, SRP68, TCERG1, RPS16, RPN1, TM9SF1, ANLN, LTV1, SF3B5, EIF3G, TMED2, TRMT6, NET1, SLIRP, CNOT8, TBC1D9B, DCTN4, RPS3, THOC7, ZDHHC5, GLRX3, RPL34, SLC25A3, DAD1, NCBP2, ATP1B1, TIAL1, ARAF, ADAM15, MIX23, PSMD14, SNRPD3, PARP1, MT1X, RAMAC, EIF3L, STT3B, SARNP, SRM, RAB14, MT1A, FMNL2, DAP3, GLA, SHMT2, AK1, EIF1, RRS1, MRPS17, MRPS24, TCOF1, JUNB, FOSL1, EXOSC4, CKS1B, TMEM97, ATP5PO, RPS10, UBE2T, POLE4, UTP11, MESD, ERAL1, EIF3E, SEC11A, TMF1, CCNG1, IFI30, NME2, LAGE3, SNRPD2, WDR26, PLAT, ADGRA3, LEO1, MRPS21, ATP1A1, GSTK1, RPLP2, TMEM41A, TBL2, RPS23, NGRN, PFN2, TSKU, RPL24, EIF2B1, ROMO1, CAVIN1, UBQLN2, ROCK2, ATP2C1, RBMS1, UBE2I, S100A14, ELOB, GPI, ACTN1, HK1, PCBP1, TRADD, AP3S1, MRPL51, RAB12, FXYD5, VPS25, PTDSS1, TIMM9, NDUFB8, ATP5PF, RABL3, NDUFAF3, PSME1, RER1, PEBP1, MPRIP, LAMA5, PSMB3, YKT6, VIM, CTSA, MEF2D, PPIF, COPE, TCP1, NDUFB11, NUDCD2, MIDN, H2AZ1, SLCO4A1, SET, BAX, SETD7, CMIP, PPAT, JAGN1, COPG1, DNAJB2, MRPL20, COA4, RACK1, UBE2V2, RPL11, RAC1, RAB7A, CRTAP, TARDBP, PSMA3, IER5L, GTF3A, RPL19, NPC2, FEN1, ARF5, FAM120A, KRT6B, TMEM33, NDUFA5, EXOC5, SEMA3F, SPR, CHD1L, TMX2, PTMA, HMGN2, SIPA1L2, MAFB
